Paper: PMC4535831
Source: Rummagene, which extracts columns of genes from supplementary tables. Genes are given as human symbols even where the study used another organism, and not in the table's order.

Column: main.nxml--Gene_Name; main.nxml--Gene_name
Caption: tools. Deleterious nsSNPs predicted by SIFT and PolyPhen for GST genes are listed in **Table 2**  List of nsSNPs that were predicted to be deleteriousGSTM1GSTM2GSTM3GSTM4GSTM5GSTT1GSTT2GSTP1GSTA1GSTA2GSTA3GSTA4GSTA5
Genes (13): GSTP1 GSTA5 GSTA4 GSTA3 GSTA1 GSTT1 GSTM2 GSTM4 GSTM3 GSTT2 GSTA2 GSTM5 GSTM1
